Paper: PMC9544560
Source: Rummagene, which extracts columns of genes from supplementary tables. Genes are given as human symbols even where the study used another organism, and not in the table's order.

Column: CEN-97-502.nxml--Gene
Caption: concentration and organification of circulating iodide, as well as TG substrate for iodination (Figure **1**)  Genetic causes of dyshormonogenic hypothyroidismTGTPOSLC5A5 (NIS)DUOX2DUOXA2SLC26A4 (Pendrin)fSLC26A7IYD
Genes (6): DUOX2, DUOXA2, IYD, SLC26A7, TG, TPO
